Paper: PMC5579179
Source: Rummagene, which extracts columns of genes from supplementary tables. Genes are given as human symbols even where the study used another organism, and not in the table's order.

Column: 441_2017_Article_2634.nxml--Gene
Caption: using the QuantiTect Reverse Transcription Kit (Qiagen). For cDNA synthesis, an RNA concentration of **2**  Primer listP2X1P2X2P2X3P2X4P2X5P2X6P2X7P2Y1P2Y2P2Y4P2Y6P2Y12P2Y13P2Y14Rn18S
Genes (14): P2RX1 P2RX2 P2RX3 P2RX4 P2RX5 P2RX6 P2RX7 P2RY1 P2RY12 P2RY13 P2RY14 P2RY2 P2RY4 P2RY6
